Paper: PMC12120707
Gene lists read by software from the paper's tables and supplementary files (Rummagene). Names were converted to human gene symbols, whatever the organism studied; row order is not kept.

Column: ADVS-12-2411368-s002.docx-1-RT-PCR_Primers_for_Gene_Expression_Level
Genes (27): ACACB ACLY ALDH1A1 APOA1 APOA2 APOB APOC3 ATF3 CCDC106 FASN GADD45B GAPDH H2AZ1 KLF10 LIG4 PLD6 PPIA RPL13A SCD SLC7A11 SREBF1 SREBF2 TIPARP TNFAIP3 TRMT61B VPS72 ZIC5

Column: ADVS-12-2411368-s002.docx-5-symbol
Genes (28): ADGRF4 ADM5 ALOXE3 ANO9 APOC3 ASTN2 ATF3 ATP2A1 CA12 CCDC106 FAM81A FGFR1 GADD45B GRIK2 IFT46 KLF10 LIG4 MT1M NEBL NOTCH2NLC PLD6 SLC7A11 SOCS3 TIPARP TNFAIP3 TRMT61B VPS72 ZIC5

Column: ADVS-12-2411368-s001.xlsx-Original_data_Figure_2-Figure_2F
Genes (12): ATF3 CCDC106 GADD45B KLF10 LIG4 PLD6 RPL13A SLC7A11 TIPARP TNFAIP3 TRMT61B ZIC5

Column: ADVS-12-2411368-s001.xlsx-Original_data_Figure_4-Figure_4B
Genes (11): ACLY ALDH1A1 APOA1 APOB APOC3 ATF3 RPL13A SCD SREBF1 SREBF2 VPS72

Column: ADVS-12-2411368-s001.xlsx-Original_data_Figure_5-Unnamed_9
Genes (7): ACLY APOA1 APOB APOC3 FASN GAPDH SCD
